Gene lists read by software from the paper's tables and supplementary files (Rummagene). Names were converted to human gene symbols, whatever the organism studied; row order is not kept.

Genes (127): LAG3, HPGDS, MAMDC2, CXCL10, DST, ABCA8, CXCL11, CCNA2, NEGR1, MYZAP, UHRF1, CIMAP1B, CD1C, COL4A5, SYNPO2, C1QTNF7, RCC1, APOL3, IL24, CPA3, GZMH, TMEM100, KPNA2, PROK2, BIRC5, TSPAN18, BARD1, IDO1, GZMB, FOXM1, SPAG5, STAT1, HCAR3, UBE2S, MMP9, CCL3L3, MCM6, MTHFD2, MYOCD, ADAMTS8, PDGFD, TAP1, PDE7B, TREM1, KIF11, EPHA7, ADAMTSL1, HCFC2, GBP4, CXCL8, CD74, COL4A6, ASF1B, EPAS1, IFNG, BUB1, TPX2, ADH1B, ADGRL3, TK1, XYLT1, IRF1, FCER1A, FOXF2, DORIP1, CCL5, DTL, KLHL3, CPED1, DLGAP5, PSMB9, CDCA5, IL1A, GPR84, ARMCX4, G0S2, CDC45, PRC1, KIF2C, RIMS1, TEAD4, WARS1, PDGFRA, PTTG1, FASLG, PSMB10, BUB1B, DDIAS, BRIP1, KIF18B, AQP9, CXCL1, FEN1, EREG, MUCL1, LMNB2, PSRC1, CD8A, ANLN, CENPF, CXCL9, CDC20, TYMP, FHL1, SHCBP1, NOC3L, CGAS, NCAPH, FPR2, ARHGAP28, PTMA, RAD54L, ETV7, KIF20A, MAP4K3, POLD1, CHAF1A, WLS, CKAP2L, SCN4B, HHIP, ABI3BP, OSM, ZNF367, CAVIN2, CENPE, MTHFD1
Column: ADVS-12-2417593-s002.xlsx-S1-Table-S1_Signature_genes_of_TMEclsuters

Paper: PMC12224993
